Paper: PMC5504484
Source: Rummagene, which extracts columns of genes from supplementary tables. Genes are given as human symbols even where the study used another organism, and not in the table's order.

Column: CTS-10-302-s001.xlsx-gene_ovarian_cancer-Symbol; CTS-10-302-s014.xlsx-gene_ovarian_cancer-Symbol
Caption: Supporting Information  Click here for additional data file
Genes (1246): LOXL1, KCNK10, AGR3, NSF, CCL11, THEMIS2, VEGFD, GHRL, LAMA2, HTATIP2, TP63, CGB1, NACC1, IL27, HAVCR2, IFNG, FOLR2, KDR, UBQLN1, CREB1, BMP4, GZMA, NFKB2, SHMT1, BCCIP, B3GALT5, ELOB, SLIT2, KISS1R, TFAP2A, TRPC3, STAT3, LMNA, CFLAR, TAL2, UBE2B, CCL18, H2BC15, ASAP1, CHST11, SERPINF1, CD9, SCGB2A1, MCM3, GATA4, BMPR1B, ENG, MICA, PCM1, DDX10, ABCC1, ATR, HOXA9, PRL, PRSS8, TNC, BCL2, SPRY2, ERCC5, RBP1, F3, TSHZ2, PTOV1, RRAD, RASSF2, MMP7, ERCC1, DOCK1, RAPGEF1, IGFBP5, PIM3, ANGPTL2, AKT1, MYD88, BNC2, ALDH1A1, WNT5A, HS6ST1, HLA-A, SMAD4, IRAK1, GLI1, VTCN1, HAAO, AR, PPP1R13L, ITGA5, NQO1, PDGFRA, IGFBP1, IL1A, CUZD1, CDKN2A, SCGB2A2, EIF3A, INPP5J, CSNK1E, SLC9A1, MTERF1, CCR9, GPX3, PTPN12, VAV1, SATB1, GALNT1, PSAP, ACLY, ADAMTS4, ACE, NEK11, UTP14C, ALOX5, RAD54L, PPM1D, CYP3A4, TNNC1, KCNK2, ZEB1, MLLT10, NRG1, CUL3, PAK1, TRIM28, CDK6, PIK3CG, FABP5, MAP3K11, RAF1, FBN1, BAIAP2L1, VTN, SHC1, UBE4A, TNFAIP8, GGNBP2, CTSD, LPAR1, SLIT3, NECTIN4, DAXX, MMP11, TCF7L2, FLI1, MSLN, CD247, VIM, CTNND1, FASLG, XRCC1, EXO1, ACRBP, IQGAP2, HOXC6, RELA, MAP3K14, NFKB1, CCNG2, EFEMP2, CD59, CCNE1, SCN5A, USP17L2, RNASE2, MAPK8, INHA, BABAM1, ADH4, PGRMC1, IGFBP3, YES1, LPAR3, AGR2, DDX4, SPATA2, CD80, INSL3, GDF2, IGF2, S100A10, CRKL, CD34, CHEK2, DLL4, IL1RN, MICB, KLK11, AXL, PMAIP1, MAP2K1, CDK2, ENTPD1, CDKN3, MMP2, ATP2A2, HIPK2, SURF6, RHBDF2, C17orf78, HDAC4, ARMC8, CTCFL, EPS8, SNAI2, ASAH1, FOXP1, AKT3, PGF, ALPP, RUNX2, KITLG, ITIH2, INHBB, FLT4, ACTN4, TFF1, GSTP1, AURKA, HDAC9, AXIN2, ZBTB10, APOA4, EPHB4, DOK1, TYMP, ZEB2, ZNF350, CXCL1, CASP10, LTF, HLA-DQA1, CTNNB1, RB1, HSPB6, GPR55, PPARGC1A, FZD1, ANXA11, TUSC3, SERPINE1, RAB22A, SLC16A1, RAD50, CIP2A, TOP2A, STIP1, DKK2, PSD3, PCSK6, EPOR, FERMT3, MDM2, MT-CO2, HMGB1, TPD52, HRAS, LAMB1, BUB1, NBR1, ABCC2, TP73, RSF1, GPC6, YWHAQ, ITGAM, FOXO1, SOX4, TK1, WWOX, MEN1, EDNRA, EBAG9, FAS, PTGS2, CAV1, CABLES1, NAP1L1, BCL2L1, PLSCR1, HGF, OPCML, HMMR, TPM1, DNAJC1, RUNX1, WFDC2, BIRC6, CES2, ABCB1, PTGS1, CHEK1, PMS1, CXCL8, HELQ, DPYD, SNCG, CHAC1, NR2C2, PTP4A3, KLK15, S100A6, CD68, XAF1, ITGB6, RCAN1, PTK2, TBC1D3, KIF11, VPS37A, SLC7A5, FOXM1, BIRC7, DNAJC15, PES1, PAX8, CDKN1C, EPHA5, PRDX3, IFITM1, HMOX1, HOXA10, ABCB11, RGS17, ATF5, MRPL45, CCN2, HSPA5, RBX1, SETD7, ABCB4, SRC, IHH, ATM, KLK5, CDK16, CCL5, RBM3, AIFM1, EIF5A, RUNX3, GJA1, CFL1, TOP2B, ITGAV, MLLT11, GNRH2, L1CAM, OGFR, ACKR3, CCNE2, SPP1, CYP1B1, CD82, SAT1, RFC3, APC, TXNDC17, MAPK14, NR5A1, PDIA3, NEU1, KCNK9, XPO1, UCHL5, CXCR2, BMPR2, BRCA1, IGF2BP3, TXN, LEPR, ANXA3, EPHB1, NANOG, PRKCI, OGG1, TNF, FBXW12, PLAU, CUL7, OSM, HP, HLA-C, LAG3, CRYAB, ROCK1, TYMS, TNFSF12, SP1, VASH1, TIAM1, MAP2K2, MST1R, SEMA3F, PKM, SLC31A1, PTPN1, LUM, ROR1, PAK2, CD86, SRSF3, FGF1, FSHR, KLF6, FLT1, ADM, MAGEA1, NRIP1, TERT, SDC1, LGALS7, XRCC3, MSH3, CRHR1, PAK5, DICER1, ACVR1C, TIMP3, CTAG2, SKP2, TPX2, MMP15, PARP1, TERF2IP, CHI3L1, ACACA, LPAR2, SLC67A1, TRPM7, PON1, EHMT2, SKAP1, LOX, GPR179, PSPC1, HBEGF, CDH3, RRM2, CTSL, DUSP14, IGF1R, FABP4, RAD51C, PAQR8, TWIST2, YEATS4, NEDD9, IL6, HSD11B2, HS6ST2, SERPINB3, RNASET2, CD276, NUAK1, TWIST1, PLAGL1, TLR9, SMARCE1, NOD2, GTF2H5, XDH, CAMK2D, BTK, ERCC2, FCN3, DUSP3, WNT11, OGN, CXADR, AFM, FBLN5, PYGO2, LRG1, RNF43, FOXO3, CARD10, CNTN4, PRDX1, FGF2, THBD, NR1I2, CXCL2, FN1, CGB5, ATG4A, AKT2, SOX9, EDN1, ERBB2, IL4, GRN, CYP24A1, ANGPT2, PPARG, IKBKB, LIMK1, PMP2, SOD2, IRS1, BDNF, AREG, KLK8, SLC25A5, BAG3, PAEP, FUT3, HLA-G, PITX2, YAP1, TMPRSS3, GADD45A, IKBKE, GNA12, NFE2L2, KCNH1, GSTT1, MAPK1, BMPR1A, ZNF365, OCIAD1, HYAL1, SIRT6, PTCH1, DNMT3B, TGFA, IL1B, IGF2BP2, IL10, MTA1, RGS10, NFKBIA, SLC10A5, ASNS, GDF15, THRB, TYRO3, LAMTOR5, BMI1, NTRK2, ZIC1, BST1, SPOCK1, PDGFD, IL12B, GNRH1, TACSTD2, TPM2, USP22, PBOV1, E2F1, RAD51D, ANKLE1, MIEN1, JUN, HDAC3, HOXB13, TGFB3, IL23R, ARHGAP23, DUSP6, PAQR5, SHBG, SIK3, TNFRSF1B, ITGB3, PRKAB1, P2RX7, SKIDA1, SNAI1, INHBA, RND2, BCL2L11, TMPRSS2, ING4, BMAL1, DGCR8, PEBP4, SYNRG, IKZF1, TOPBP1, PLAUR, ILK, CASR, COMT, KIFC1, CDK4, ARL11, NCOA3, MUC1, AIMP2, CYP2C8, FOXQ1, POSTN, RECQL, FGF18, CYGB, THY1, BMP2, CALCA, TLR4, SULT1A1, SFRP1, LRP1, JAK2, SCAF1, BLM, APOE, ASS1, BRMS1, MASP2, H2AX, ITM2A, WNT1, CLDN7, MECOM, XPC, MIF, PRKAA1, HDGF, RPS6KB1, EZH2, ST14, KRT19, PAQR7, NGF, PTGER2, MMP12, MCL1, IL13RA2, MUC20, CHP2, APAF1, ADAM19, EFEMP1, DIAPH3, PEA15, NEBL, MMP9, KLF8, SPHK1, MDM4, IL7, FKBP5, DSC3, DACH1, CXCL12, HNF1B, CLCA1, POMC, TBX3, ITGB5, FZD7, CYP2E1, PIK3CB, TP53, CLU, CRH, TGM2, ANKRD1, ACP3, IGFBP2, SLCO1B1, ESR2, COL1A1, COL15A1, KISS1, VCAN, MUC4, CDH1, STK11, ZNF217, CLEC3B, DPH1, ADAM17, PLD2, SLC35H1, HMGA1, CIAPIN1, KRT17, ERCC4, TNXB, SPIN1, CTSB, GZMB, UHRF1, ASPM, RB1CC1, KRAS, POLB, FOS, COL12A1, SEMA3E, PDCD5, CCL2, XBP1, CRP, PRLR, HSD17B12, SLC34A2, NQO2, DIRAS3, FABP12, ELAVL1, LTBP1, GAB2, MAP3K1, TNFRSF10A, USP14, GALT, RBP4, CD164, MMP13, MUC2, SYNE1, YBX1, GSTM1, ALCAM, KIF1B, MEST, CCBE1, CCND1, UTRN, ANKRD30A, POU5F1, TPM4, MAP2K4, OVCA2, MLH1, TFAM, NMUR2, GPC3, HOXD1, SOX17, HSPB1, PTPA, TRIM27, KRT10, TSC22D3, CNTN6, CACNA1G, SPINT1, CD44, SLCO1B3, KIT, JAG1, HSD3B2, TGFB2, PRKACA, SOD1, RAB25, FGF8, PIK3CA, RAD51B, CXCR4, RAB31, AKAP8, TMEM132D, SLC2A1, GET3, VCAM1, SLPI, TRPC1, CMTM5, MAL2, TRA2B, RPS6KA3, ADSS2, TIMP1, LEP, TBC1D3F, LIN28A, ATP7B, XRCC2, HSPD1, DYRK1B, SCGB1D2, PLEKHM1, SFN, INSR, MAPK7, WWTR1, PRSS55, COL11A1, BARD1, SNX16, CHFR, EGF, CNTLN, DCC, HPGD, ARHGDIB, VEGFA, SPRY1, C1QTNF6, LIF, PLA2G4A, GPER1, GRB7, ITGAE, STX2, PXN, STAG3, PRDX6, PROC, SULF1, CGB2, DVL1, PMS2, PAWR, FOXP3, LATS2, PSMB5, BRCA2, BRIP1, BAGE, CD163, CTBP2, SMAD6, ZNF304, USP2, EPCAM, BAX, NLK, REL, ABCC4, DDR1, KLK10, CDK1, HFE, SELENBP1, RICTOR, SOHLH2, WASF1, FOLR1, WRAP53, PSMC3IP, ABO, CCL22, FANCF, RECK, FILIP1L, FASN, SLC39A6, TIPARP, NID2, CDKN1A, TMEM97, CRK, KPNA2, CLDN4, CCL25, ARID3B, RPS4X, HTRA1, PLK1, RHOA, RHEB, ID1, MTOR, CASP5, MCPH1, CD63, EFNA1, SIRT1, RBBP8, ESR1, SPRY4, SFRP4, INHBC, LMX1B, LDHA, RAC1, LGR5, NOTCH1, IL1R1, ABRAXAS1, CYP1A2, RAD52, USP36, GAGE1, RIPK4, EYA2, AQP5, CFTR, KEAP1, NTRK1, RASSF1, PDCD6, HPSE, WIF1, ROR2, EIF4E, UIMC1, MKI67, EMSY, MUC16, IL33, PHF13, SREBF1, CLDN10, MUC13, PDCD4, NFKBIB, COL1A2, EPB41L1, MGP, SIRT7, APPL1, RAN, NT5E, ERBB3, TNFRSF1A, FGF4, LIN28B, CD24, PGR, MDC1, BSG, ELMO1, NBN, FGA, SPDEF, ADIPOQ, FGFR3, MCAM, CYP19A1, EZR, TGFB1, DDIT4, DAPK1, LARP1, CHD5, SHH, HSPB8, FCN2, NASP, SRSF1, GNAS, STAT5A, E2F5, BIRC5, SLC28A1, SKIL, CLIP1, F7, CDKN1B, APEX1, ETV4, EEF1A2, BCL10, FGF19, KLF9, XCR1, SOCS7, XIAP, MMP24, IGF2BP1, PLPP1, GNRHR, KDM1A, TGFBI, HIF1A, MTHFD1, KIF14, IQGAP1, MMP1, LTB4R2, HSD3B1, BCAT1, PEBP1, VEGFC, BACH2, PRKN, WNT2B, CSF1, CASP2, CLIC4, SLC31A2, FDCSP, SERBP1, IMPA1, CD40, ACVR1, NR3C1, RASAL2, HDAC1, TSG101, ADH1B, HTRA3, TKT, FANCA, MRE11, COL21A1, PLA2G4C, RPS6KA1, MET, CASP8, SOX2, SYF2, GSTO2, PRKCE, PTEN, CACNA1H, E2F2, MFAP5, CTAG1B, APOBEC3B, ACHE, STUB1, CASP3, TFEB, DUSP1, MAD2L1, KLF5, MSMB, TECTA, HMGA2, KLK6, PNKD, MDK, HLA-E, AGTR1, CYP1A1, EIF5A2, SMAD7, WT1, IGF1, LGALS1, PAK4, CHL1, PRPF4, MYC, TADA2A, CDX2, RELB, PRKCA, ILF3, TARS1, WNT7A, EGR1, NR4A1, SFRP5, UBR5, FUT1, PDGFB, MTHFR, DROSHA, IL1R2, HOXD10, IL17A, MMP3, CDH17, CNN1, NUCB2, MAD1L1, BRAF, COL18A1, GPC1, GAS6, PSME1, KL, CD47, KLF4, BBC3, MAPK3, INPP4B, BAD, RWDD3, RNASEL, MVP, IDE, FGFR2, NCOA1, SRGAP1, EPO, ANXA2, EEF1A1, CBS, ADRM1, MICALL2, PLAT, UGT1A1, CENPA, SPDYA, GBGT1, CDKN2B, DKK3, HLA-DMB, FSCN1, S100A4, UNC93A, NME1, ABCG2, JAK3, NAT2, ALX4, DLC1, CLDN3, NRF1, TMSB10, GJB2, PLXNB1, ICAM1, EREG, SLC5A5, BECN1, PHB1, XPO7, DNMT3A, RAB5A, MPO, CBFB, ABI1, KIR2DL2, EPHX1, PGRMC2, PRP4K, GPR68, SEMA3B, ADORA2A, KDM5B, ZFAND1, SPINT2, MMP8, SENP1, MTDH, HLA-DRB1, NOS2, CD274, URI1, PBX1, PDGFC, DLX4, MBL2, LHCGR, PRKG1, NCR3LG1, PROM1, KLK3, CPT1A, ETS1, NOTCH3, TGFBR1, THBS1, MSH2, NEO1, BRD4, ITGA2, REG4, KLK7, PRMT5, KLF11, CYP3A5, NES, FGFR4, ARMCX2, IFI27, PTAFR, THPO, PTN, AGPAT2, TMEM14A, EPAS1, PTK6, SFRP2, CHMP4C, ADAMTS1, HOXD3, DLEC1, HSPB2, CT45A1, ULBP2, LAPTM4B, AKAP12, FAP, HDAC2, TPM3, CLDN1, CAMK4, CBR3, RDH12, SERPINB5, PALB2, ERCC3, BIRC2, ITGB2, SPARC, DESI2, IL6R, ZNF300, GOLPH3, SCARA3, NXPH1, ERBB4, SMAD1, AMH, DDB2, SEM1, NOB1, B3GALT4, TIMP2, ERG, EPHA2, JAM3, GTF2A1, CDKN2D, EPHA1, DIABLO, CYP17A1, FBXW7, PPP2R5D, CLIC1, MSH6, ESRRA, RAD51, VDR, DDX52, DNMT1, ITGB4, ITGB1, AMBRA1, FAU, SDC2, FBXO32, EGFR, GPLD1, TUBB3, SST, GAPDH, GSK3B, TNFSF10, MCM7, NDUFAF2, IL18, RAP1B, STOML2, UBE2I, ATP7A, ROBO1, CTNNA1, MYCN, MAGEA3, MMP14, PLXNA3, ARRB1, ENPP2, FGR
